Paper: PMC8272659
Source: Rummagene, which extracts columns of genes from supplementary tables. Genes are given as human symbols even where the study used another organism, and not in the table's order.

Column: ECAM2021-9892088.nxml--Gene_symbol
Caption: Biological Technology (Guangzhou, China) based on the mRNA sequences obtained from the NCBI database (**Table 1**)  Primers used for real-time PCRATGLCPT-1αFASNF4/80Glut4HMGCRLPLLDLRPGC-1αSIRT1SQLETNFα18S
Genes (8): TNF, FASN, PNPLA2, HMGCR, SIRT1, LPL, LDLR, SQLE
